Gene lists read by software from the paper's tables and supplementary files (Rummagene). Names were converted to human gene symbols, whatever the organism studied; row order is not kept.

Genes (5): EN1, GABRG3, HOXD10, MEIS1, RXRA
Column: fcell-08-602024.nxml--Gene
Caption: highest. All samples were correctly classified. The 12 chosen methylation sites were given in **Table 1**  The 12 discriminative methylation sites for OAMEIS1-GABRG3RXRAEN1FAM87BHOXD10

Paper: PMC7677303
